Paper: PMC10311176 (part 2 of 2)
Gene lists read by software from the paper's tables and supplementary files (Rummagene). Names were converted to human gene symbols, whatever the organism studied; row order is not kept.

Column: mmc4.xlsx-DEGs_in_LLV-VS-Gene
Caption: Multimedia component 4
Genes (786): SH2D1B MS4A6A MEF2C ALDH1A1 IL1R2 TYMP MPEG1 GAPT CNTNAP2 FCRLA ARHGAP42 P2RY1 EGR2 OAS1 FCGR3A CD93 CLEC4E CCL3L3 MME MMP28 CDC42EP4 CREB5 CACNA2D3 CYP27A1 TUBB6 FCRL2 CLIC4 PID1 SIGLEC1 TXNRD3 C1QA EPOP DTX4 PDK4 CLEC4A ETV7 PDGFC KCNMB1 PTMS RTP5 VCAN PIK3AP1 TNF FCGR2A CTSZ THBD KLF4 KCNH8 KRT2 STEAP4 GRAMD1C CORO1C PTPN3 CRISPLD2 TMEM176B ATP1B1 CYP2S1 TNFRSF8 MID2 BLK KIF19 FOLR3 DGAT2 SYCP2L TNS3 CFD IL1A COMMD3 GNAI1 NDST1 TNNI2 GAS7 TLCD5 IL12RB2 LILRB4 SLC2A14 NR4A1 PTK7 TLR4 TNFAIP2 HRK PILRA CCDC50 PAX5 IL18RAP CSF1R PLVAP HAVCR2 CCRL2 SEMA7A ADAMTSL2 KIRREL3 TMEM176A CNTLN LAT2 MELK CD22 MARCKS FGD4 PLA2G7 EPAS1 OBSCN LILRB5 B3GNT7 PACSIN1 MS4A14 NLRP12 IL1B SESTD1 FADS3 CXXC5 TTK MN1 ZNF503 ITGAD PLOD1 LYN FCER1G CXCL8 EVI5 PARVB ST3GAL6 CCDC24 KYNU MSC FOSB FAM81A BEND6 IFI44 CDK1 CBFA2T3 TLR8 SLC41A2 TFEC OLFML2A MARCHF1 OLIG1 ATP10B FCRL1 SGMS2 GPR153 AHNAK2 MYO1E GAB1 RIMBP3 SLC46A2 MS4A1 TPSB2 IFITM3 GCHFR SLC2A6 PTX3 ZNF239 PRAG1 CD300LB FCGR2B PIF1 GOLIM4 SIGLEC9 MOB3B ISL2 ICAM5 PLXNA2 CUEDC1 SPI1 SAPCD2 PLXND1 PPM1J PLAT SLC11A1 FBLN2 CD1C NEGR1 DOK3 CRYM ANKRD55 CTSH CDC42EP1 USP44 CD72 LGALS9 KLHL14 NIBAN3 PLXDC2 NR6A1 FOLR2 HKDC1 TBKBP1 SH3BP4 TBC1D12 CCL4 SAMD4A FOS HSH2D DOCK1 ADM LAMB2 KCNK10 EGFL7 PKIG TCL1A CXADR PLD4 PLAAT3 COL27A1 TNFSF13B MMP17 ARHGEF40 SMPDL3A GCK IL13RA1 CD74 NALF2 C3 KCNE3 DSC1 RUFY4 DPYSL4 CLDND2 GMPR MANSC1 MTARC1 PLBD1 SCN9A ST14 CCR6 CLCN4 FPR2 MAFB KIR3DL1 LILRB1 CPPED1 ATP9A LHFPL2 FAM86B1 JUP KIF7 SIAH3 IGF2BP2 NPAS2 SLCO5A1 PMP22 LILRB3 BCL3 BCAT1 CMPK2 OBSL1 LILRA4 DERL3 ARL5C MILR1 ABCC3 LRRC36 PRUNE2 EPHA1 CSMD1 HEATR9 NFAM1 FPR1 CUX2 GZMK PLS1 NME8 SLC8A1 SPRED1 MS4A7 CSF2RB PTPN20 STRIP2 CHL1 ZNF681 CLEC4C TESC ADGRE3 C5AR1 CDKN2A EMILIN2 TBX21 SLC4A3 SULF2 GZMA DTNA TNFRSF10D HOMER3 C1QB HOOK1 MAP3K8 LRCOL1 PPP1R14A C19orf38 SHROOM1 SDSL SH2B2 LAMC1 MPST PLA2G4C LGALS9B SOX4 KCNK17 SHD STEAP1B CNN3 LPAR1 ADGRE2 DPF3 RAD51 AP3B2 SIRAL2 ZNRF3 RBBP8 TNC YBX3 SLC24A4 SCIMP STS TNFRSF21 ITGAM CXCL3 IRAG1 PLAUR LILRA2 EBF1 IRF4 DCHS1 SCN3A METRNL TSPAN6 CLEC7A CERCAM MEFV F2R SIPA1L2 ITGAX SIGLEC10 G0S2 P2RX5 RGS7 QPCT SCAMP5 DOK7 GLYATL1B ASGR2 UNC93B1 STAB1 ASTL CLEC17A RAD51AP1 SEMA3G PTGDS CEP55 CD1A NUTM2G SYDE2 TMCC3 SLC7A7 TNFSF9 MOCS1 TRIO E2F7 CD79A HNMT DAPK1 PECAM1 CD70 ADRA2B RAB39A ZNF703 CD40 BLNK MYBPC3 APOBEC3H SIRPB2 ZNF697 AQP9 SERPINF1 XKRX SEMA3C STUM CXCL13 CD163 MT2A CIITA HLX HLA-DRA HHEX UBE2C CAV1 TLE1 MITF NRG1 LRRC25 SWAP70 MRAS SHTN1 SDC4 MACROD2 CATSPER1 HCK SNX22 BEND4 HS3ST1 EPHA2 SPC24 IL1RN MYBL2 PLCB4 MMP14 TOX2 CXCL16 CD300LF PTCRA NFATC4 NOMO3 PTGS2 PCDH9 NPTXR NCF2 DNAH8 KIR2DL4 KNL1 DOCK6 SLC49A3 HBEGF CXCL2 FFAR1 GLIS3 CCL4L2 CCDC149 SYNGR3 ENC1 EPPK1 PIP5K1B NOG SMARCA1 APCDD1 VAV2 PANX2 HLA-DMB FGR KCNC3 CES1 CPNE5 VNN1 GASK1B GRN FCRL5 TLR6 GNB4 SECTM1 SEZ6L TYROBP BMF KMO IFI30 HDAC9 ABCB4 EBI3 CIMAP1B TREM1 DNAH3 DSC2 SCT BTK RAPSN CD9 HGF SLC37A2 RGCC NCAM1 ZNF662 CCR1 LILRA1 PTPRS WLS RNASE6 APOBEC3A MMP23B GEMIN7 CHST15 SLC7A5 HLA-DOB BCL6 LST1 FAM167A CCDC170 CEBPD SPHK1 CEBPA SOX5 CPVL LTBR FADS2 KIR2DL3 NMUR1 LRRK1 CAND2 LILRA5 SMAD6 CD8A TAFA2 IL7 CPED1 GZMB MYOF ALDH2 SERPING1 SLC27A2 PAPLN MTCL2 IL10 FAM111B PGBDF CDCA7 AOAH SETBP1 LMTK1 FGL2 LIF VEGFA C5AR2 FFAR2 WWC2 CNR2 CAMSAP2 SRC SDK1 WNT3 CBLN3 LYPD2 CCL3 IGFBP4 SLC15A3 MZB1 MARCO PTTG1 CTBP2 RBM47 LGALS9C CLIC3 MAP3K20 SPON2 TAGLN3 TSHR ANPEP TNFAIP6 BCL11A DEXI RASSF4 CYP1B1 S1PR3 IGFL2 ALOX5 GRK3 CENPA PEG10 HSPA6 KIF13A PXDC1 IFIT1 RUBCNL LGALS2 GNA15 VPREB3 MFSD2A NRCAM KLRF1 COL19A1 RTN1 HOXA9 FZD1 MOXD1 TOP2A SORCS3 PRF1 KIFC3 DOCK5 PLEKHG1 CD33 CLMN NRP1 TMTC1 CD36 SIGLEC7 PALD1 STAC3 TCF4 FA2H PNOC NCF1 SLC16A10 IER3 COBLL1 GFOD1 P2RY13 CARMIL3 LILRB2 TPPP3 RPH3A HMGB3 CORO2B HIP1 NUSAP1 CTIF GSTM3 MSR1 SH3RF1 CYRIA ISG15 FOSL2 GPR162 LILRA6 LRRC32 TMPRSS3 CDKN1C RGS13 AFF3 IFI6 KHDRBS2 POU2AF1 S1PR5 SEMA4A LAG3 PTPRK MS4A4A BNC2 CLEC10A P2RX1 RASGRP4 RET DLGAP1 RIN2 OASL TGFBI BAHCC1 SPATS2L ACVR1C CYBB SERPINA1 CSF2RA HOXC4 MYO7A TBXAS1 LAIR2 OSCAR IRAK3 ARL11 AP1S3 PDLIM1 ADAP2 PHACTR1 NLRP3 ZEB2 CECR2 CREG2 FGD2 FOXJ1 LRP1 CCDC13 SLC43A2 TCN2 LGALS1 ZNF385A CKB IFIT3 ZSCAN9 ICAM1 GGH SYNPO SDK2 HMOX1 APBB2 VAV3 CD19 NR4A3 WDFY4 TBC1D8 TRPM4 LAMA5 BANK1 GPNMB RBP7 VSIG4 FCRL3 SIRPA LRP6 MYCL TBC1D9 LRRK2 DIRAS1 SYK LAMP5 PRLR NINL TNFRSF9 GPBAR1 HJURP TNFRSF13C CD300C NFE2 TMT1A ADAM28 TOGARAM2 ARHGEF10L FAM20C BIRC5 CALHM6 FCN1 CST3 SH2D4A SLC7A11 CDK14 RNASE1 POU3F1 FABP5 EPHB2 NOTCH3 PLS3 WDFY3 HLA-DMA LDLRAD3 MYBPC2 LMO2 NECTIN2 KCP HLA-DPB1 CREM AXL HEY2 VENTX FAM110B MS4A4E CD79B IL6 IRF8 TSPAN13 STK32B PLXNB2 CD86 CRB2 ARPIN DENND5B ASGR1 NID1 CARD9 OSBPL10 MTMR11 TLR2 EDAR SPIB QPRT SCARF1 SKA1 S100A12 WASF1 DEPDC7 TNXB IFI27 PLCG2 CLEC4F PLAAT5 ZNF311 WARS1 PTAFR TLR7 HLA-DPA1 MT1E STX11 FCER2 SV2B CD1D IGLL5 NCR1 AURKB OLFM1 MGST2 CROCC2 SCN4A GNG4 TGM2 SLC12A3 CD14 LY86 TMEM150B LAYN CD300E GAS2L3

Column: mmc4.xlsx-DEGs_in_LLV-VS-GeneName
Caption: Multimedia component 4
Genes (785): CKB BCL6 PLAUR CD70 CPED1 ALKBH1 LAMA5 RUFY4 ST3GAL6 FAM20C SMAD6 NDST1 HIP1 ISG15 LAYN LRP1 DGAT2 SPATS2L PIK3AP1 CDKN1C ADAMTSL2 CD72 MMP23B PNOC CCR6 MYCL VENTX BLK ITGAM FCER1G ZNF311 LILRB4 TMEM176A FADS2 HHEX VAV3 CDKN2A LAMP5 HBEGF DOCK5 IGFL2 OBSCN KIF19 EPAS1 TNFRSF10D FPR2 IFI6 CD22 PTGDS C3 AXL PLAAT5 IL18RAP CAV1 ABCC3 CCL4L2 OAS1 P2RX5 SLC46A2 ZNF697 KIRREL3 LILRA1 BNC2 ABCB4 EPHA1 FGD4 GSTM3 FAM110B MYBPC2 TBC1D12 DAPK1 MPEG1 LRRC32 WWC2 NOG MARCO SCN4A PTTG1 LAIR2 SCIMP SPI1 ADRA2B STX11 IL13RA1 SAPCD2 CLEC4F PLD4 WARS1 OLFM1 NPTXR PLOD1 RBBP8 GMPR SCAMP5 SPON2 FFAR1 IRAK3 IGFBP4 STK32B AQP9 CLDND2 OLIG1 TSHR TMPRSS3 CD19 FCRL1 CNR2 ANPEP ATP1B1 CCR1 GLYATL1B TSPAN13 CRYM PTCRA GCK SCT NPAS2 G0S2 SEZ6L MN1 GZMB MSC NR4A3 ZEB2 FBLN2 PAPLN DIRAS1 CDK1 PACSIN1 FOLR2 MGST2 STUM BAHCC1 CLEC4A MMP17 UNC93B1 CD79A EVI5 LGALS9 NOTCH3 CYRIA PRUNE2 RBM47 MOCS1 SIGLEC1 CD33 HAVCR2 FOXJ1 CLMN SMARCA1 ZNF703 ZNF385A THBD DPYSL4 SDK2 CORO2B CROCC2 TSPAN6 HEATR9 ASGR1 HRK SLC41A2 SEMA3G NOMO3 MMP28 LPAR1 TNFAIP6 CUEDC1 COMMD3 MOB3B GPR153 APOBEC3H MTCL2 GCHFR SLC24A4 PPM1J TGFBI SH2D4A PLXDC2 EPHA2 TNF ZSCAN9 SIGLEC7 PTK7 KCP PTPN20 CSMD1 PLA2G4C SLC37A2 PEG10 TNFRSF13C NLRP12 YBX3 HOMER3 SLCO5A1 SERPINF1 PALD1 RIMBP3 DENND5B ZNF662 IL1B KHDRBS2 MEF2C CPNE5 C1QB FOSB QPRT WDFY4 PLA2G7 ASTL HSH2D TREM1 NCAM1 CNN3 HSPA6 CREG2 ADGRE3 E2F7 SRC SLC2A14 CES1 TCN2 IL7 GPR162 CYP2S1 RIN2 P2RY13 TXNRD3 JUP GPBAR1 TNFSF9 CIITA HLA-DOB LRRK2 ZNF239 MELK NUTM2G BEND4 BMF BANK1 ADM TLR6 MACROD2 USP44 SCARF1 FGR KCNH8 SESTD1 IRF4 APCDD1 ATP9A ITGAX EGFL7 NCR1 GRAMD1C MT1E GOLIM4 CAND2 S1PR5 CD1D GAS2L3 NFE2 CDCA7 KIF13A TYROBP TNFRSF21 P2RY1 MFSD2A NRCAM DNAH3 TFEC WNT3 STAC3 CCL3L3 KMO CXCL2 SPRED1 GAPT SLC16A10 CLCN4 FPR1 NFAM1 TMTC1 DERL3 BCL11A ICAM5 LRP6 TTK CPPED1 PRLR CXCL16 LGALS2 MITF IFI27 GFOD1 EPPK1 FAM167A RUBCNL XKRX ALDH2 TLR4 IGF2BP2 FGL2 OSBPL10 CD9 IL10 PRAG1 CNTLN TLR7 EMILIN2 ACVR1C CYP27A1 STAB1 TLR2 STS SERPINA1 SYNGR3 BTK SAMD4A FAM86B1 CSF1R HLA-DMB HLA-DMA POU3F1 KYNU SLC49A3 NLRP3 SIRAL2 GRN GNA15 CECR2 FCRL5 HDAC9 CD8A LAMC1 CDC42EP4 SLC4A3 CARMIL3 KIR2DL4 IL6 IFITM3 CHL1 HGF TOX2 CORO1C ARHGAP42 PLS1 CD74 DNAH8 EBF1 MARCKS PPP1R14A ADAP2 SPIB KIR2DL3 WLS CNTNAP2 BEND6 HLA-DPB1 ARHGEF10L STEAP4 PGBDF CD300E SPC24 AFF3 ZNRF3 CST3 TNS3 TNNI2 LRRC36 CD40 RNASE6 TBX21 LAT2 ATP10B TESC SIAH3 HLA-DRA SIRPA ANKRD55 ARL5C CERCAM IL1A CBLN3 CTSH LIF RNASE1 MYOF LAMB2 NECTIN2 DSC1 IRAG1 HOOK1 CSF2RB AHNAK2 CIMAP1B TNXB GGH EDAR MID2 CCDC149 SPHK1 RBP7 RET ST14 SCN9A PLCB4 PTX3 LILRB2 LGALS9C MYBL2 PRF1 RAD51 VCAN PDGFC APBB2 HOXC4 TYMP OBSL1 FAM81A GASK1B SH2D1B DOCK1 CD36 SORCS3 TBXAS1 MOXD1 IFIT1 SH2B2 FAM111B SLC11A1 CLEC4E LHFPL2 MTMR11 KRT2 ARPIN LILRA5 CALHM6 PLAT HLA-DPA1 SULF2 PIF1 CCDC13 LILRA2 IRF8 EBI3 LYN EPHB2 ITGAD RPH3A CTBP2 DOCK6 IER3 HJURP SECTM1 ARL11 SLC7A5 PLS3 KLHL14 TBKBP1 SYNPO GZMK LYPD2 FCRL2 LRRK1 CACNA2D3 NMUR1 C19orf38 MANSC1 TRPM4 SCO2 HEY2 CXCL3 NRP1 LAG3 MYO7A SKA1 VPREB3 SLC12A3 RTN1 ARHGEF40 CCL3 PKIG CHST15 FA2H LDLRAD3 CLEC10A SMPDL3A ALDH1A1 TMT1A CRB2 FFAR2 MME AOAH PLXND1 CCDC24 DEXI PLBD1 TOGARAM2 SLC7A11 PTGS2 COBLL1 RGS7 PXDC1 CLEC4C GNB4 SYDE2 NCF2 POU2AF1 SH3RF1 TNFRSF9 TRIO CXXC5 CUX2 CD300C MRAS CTIF ALOX5 ADAM28 TCF4 SLC27A2 GEMIN7 C5AR1 KCNMB1 PAX5 CATSPER1 CAMSAP2 NALF2 CLIC4 CREM DOK7 MEFV C5AR2 WASF1 LRRC25 CYP1B1 CBFA2T3 KCNK17 CEP55 QPCT LGALS1 PDLIM1 LILRA4 SIRPB2 SIGLEC10 PLEKHG1 TBC1D9 CCL4 STRIP2 IGLL5 SGMS2 APOBEC3A NR6A1 PLXNA2 CD86 OSCAR TNC ASGR2 CTSZ ENC1 RASGRP4 CDC42EP1 FZD1 DSC2 NCF1 BLNK CD300LF MPST HMGB3 KLRF1 CCDC170 HNMT B3GNT7 PTPRS NUSAP1 TPSB2 KIF7 FADS3 CMPK2 SOX4 RASSF4 KIFC3 TOP2A MS4A4E TPPP3 TNFSF13B P2RX1 S1PR3 PTMS ISL2 IL12RB2 DTX4 MILR1 VAV2 SLC43A2 CEBPA CXADR TLE1 GNG4 ADGRE2 IFI44 NIBAN3 FCGR2A CD163 TUBB6 LRCOL1 VNN1 IFI30 NID1 CD1C CLIC3 EPOP MYO1E PHACTR1 CD79B C1QA PCDH9 SLC7A7 KLF4 MMP14 FABP5 SEMA4A CDK14 BCL3 SDSL PDK4 PLCG2 KNL1 SERPING1 HCK LY86 PECAM1 AURKB MTARC1 GAS7 METRNL MSR1 S100A12 SH3BP4 OASL DLGAP1 PTAFR CXCL8 ICAM1 DCHS1 HLX RAD51AP1 LGALS9B SYK LST1 TMEM150B CRISPLD2 FOSL2 CLEC17A NINL GAB1 CXCL13 SHROOM1 WDFY3 KIR3DL1 TNFAIP2 GRK3 KCNK10 CD300LB PILRA LTBR FCER2 TGM2 LILRB1 PLVAP AP1S3 SLC15A3 MS4A1 FCGR2B PARVB IL1RN LILRB5 MYBPC3 SYCP2L IFIT3 CCDC50 TCL1A SV2B CENPA TMCC3 TAFA2 OLFML2A CREB5 DTNA NEGR1 CARD9 FCGR3A TNFRSF8 SLC2A6 CPVL LMTK1 SWAP70 LILRB3 CCRL2 GPNMB SDC4 PLAAT3 TLCD5 PID1 RAPSN HMOX1 SIPA1L2 NFATC4 HOXA9 CLEC7A VEGFA PANX2 MAFB SETBP1 FCRLA SNX22 CD14 TMEM176B MS4A4A CEBPD HKDC1 LILRA6 HS3ST1 CD1A MT2A TAGLN3 MZB1 SEMA7A LMO2 RGS13 TLR8 DEPDC7 FOS SEMA3C CYBB CSF2RA ETV7 IL1R2 DOK3 BCAT1 FOLR3 CFD VSIG4 GNAI1 RTP5 SCN3A SIGLEC9 NR4A1 COL19A1 F2R SDK1 RAB39A PMP22 COL27A1 MS4A14 ZNF681 PTPN3 AP3B2 CD93 GZMA NRG1 PTPRK UBE2C PLXNB2 MS4A7 KCNC3 FGD2 FCN1 SHD MAP3K8 EGR2 ZNF503 SHTN1 DPF3 PIP5K1B NME8 RGCC BIRC5 STEAP1B MS4A6A SLC8A1 TBC1D8 FCRL3 SOX5 KCNE3
